Source: Rummagene, which extracts columns of genes from supplementary tables. Genes are given as human symbols even where the study used another organism, and not in the table's order.

Genes (302): AFF1, AGO1, AGO2, ARHGAP35, ARID1B, ARID2, ARID3A, ARNT, ASH1L, ASH2L, ATF2, ATF3, ATF4, ATF7, BACH1, BATF, BCL11A, BCL3, BCOR, BHLHE40, BMI1, BRD4, BRD9, CBFA2T2, CBFA2T3, CBFB, CBX1, CBX3, CBX5, CC2D1A, CCAR2, CDC5L, CEBPB, CHAMP1, CHD1, CLOCK, CREB1, CREB3L1, CREBBP, CREM, CTBP1, CTCF, CUX1, DACH1, DEAF1, DNMT1, DPF2, E2F1, E2F6, E2F7, E2F8, E4F1, EBF1, EED, EGR1, EHMT2, ELF1, ELF4, ELK1, EMSY, EP300, EP400, ESR1, ESRRA, ETS1, ETV4, ETV6, EZH2, FOS, FOSL1, FOSL2, FOXA1, FOXA2, FOXK2, FOXM1, FOXP1, FUS, GABPA, GABPB1, GATA1, GATA2, GATA3, GATA4, GATAD2A, GATAD2B, GMEB1, HCFC1, HDAC1, HDAC2, HDAC3, HDAC6, HES1, HMBOX1, HNF1A, HNF4A, HNF4G, HNRNPK, HNRNPL, HNRNPLL, HNRNPUL1, IKZF1, IKZF2, IRF1, IRF2, IRF4, JUN, JUNB, JUND, KAT2B, KAT8, KDM1A, KDM4A, KDM4B, KDM5B, KLF16, KLF5, L3MBTL2, LCORL, LEF1, MAFF, MAFK, MAX, MBD2, MCM2, MCM3, MCM5, MCM7, MEF2A, MEF2B, MEF2C, MEIS2, MGA, MIER1, MITF, MLLT1, MNT, MTA1, MTA2, MTA3, MXI1, MYB, MYBL2, MYC, MYNN, NBN, NCOA1, NCOA2, NCOA4, NCOA6, NCOR1, NEUROD1, NFATC1, NFATC3, NFE2, NFE2L2, NFIB, NFIC, NFRKB, NFXL1, NFYB, NR0B1, NR2C1, NR2C2, NR2F1, NR2F2, NR2F6, NR3C1, NRF1, NSD2, NUFIP1, PAX5, PAX8, PBX3, PCBP2, PHB2, PHF20, PHF21A, PHF8, PKNOX1, PLRG1, PML, POLR2A, POLR2G, POU2F2, PRDM10, PRPF4, PYGO2, RAD21, RAD51, RB1, RBBP5, RBFOX2, RBM25, RBM34, RBM39, RCOR1, RELB, REST, RFX1, RFX5, RLF, RNF2, RUNX1, RUNX3, RXRA, SAFB, SAFB2, SAP30, SETDB1, SIN3A, SIN3B, SIRT6, SIX4, SIX5, SKI, SKIL, SMAD1, SMAD2, SMAD5, SMARCA4, SMARCA5, SMARCB1, SMARCC2, SMARCE1, SMC3, SNRNP70, SOX13, SOX6, SP1, SPI1, SREBF1, SRF, SRSF9, STAT1, STAT2, STAT3, STAT5A, SUZ12, TAF1, TAF15, TAF7, TAF9B, TAL1, TBL1XR1, TBP, TBX21, TBX3, TCF12, TCF7, TEAD4, TFAP4, THAP1, THRA, TRIM22, TRIM24, TRIM28, TRIP13, U2AF1, UBTF, USF1, USF2, WRNIP1, XRCC3, XRCC5, YY1, ZBED1, ZBTB11, ZBTB2, ZBTB33, ZBTB40, ZBTB5, ZBTB7A, ZBTB8A, ZEB1, ZEB2, ZFP91, ZFX, ZHX1, ZKSCAN1, ZMIZ1, ZMYM3, ZNF143, ZNF184, ZNF207, ZNF217, ZNF24, ZNF263, ZNF274, ZNF280A, ZNF282, ZNF316, ZNF318, ZNF384, ZNF407, ZNF444, ZNF507, ZNF592, ZNF639, ZNF687, ZNF830, ZSCAN29, ZZZ3
Column: 41467_2025_66759_MOESM4_ESM.xlsx-Supplementary_Data_8-IGL_results

Genes (129): ARID3A, ATF2, ATF3, ATF4, ATF7, BACH1, BHLHE40, BMI1, CBFA2T2, CBFA2T3, CBX2, CBX5, CCAR2, CEBPB, CLOCK, CREB1, CREM, CTBP1, CTCF, CUX1, E2F1, EGR1, ELF1, EMSY, EP300, EZH2, FOS, FOXA1, FOXA2, FOXK2, FOXM1, FOXP1, GATA3, HDAC2, HDAC6, HNF4A, HNF4G, HNRNPK, HNRNPLL, IKZF1, IRF1, JUN, JUNB, JUND, KDM1A, KDM4A, KLF16, MAFF, MAFK, MAX, MEF2A, MEF2B, MEF2C, MEIS2, MITF, MNT, MXI1, MYC, MYNN, NBN, NCOA2, NEUROD1, NFE2, NFE2L2, NFIB, NFIC, NFYB, NR2F1, NR2F2, NR2F6, PAX5, PHF8, PKNOX1, POLR2A, POU2F2, PRDM10, RAD21, RAD51, RB1, RBM39, RCOR1, REST, RFX1, RFX5, RNF2, RUNX3, SIN3A, SKI, SKIL, SMARCA4, SMARCE1, SMC3, SP1, SPI1, SUZ12, TAF1, TAF9B, TBL1XR1, TBP, TBX3, TCF12, TEAD4, TRIM22, TRIM24, TRIM28, USF1, USF2, XRCC5, YY1, ZBTB33, ZBTB40, ZBTB7B, ZEB1, ZFP91, ZFX, ZMYM3, ZNF143, ZNF184, ZNF217, ZNF24, ZNF263, ZNF280A, ZNF282, ZNF316, ZNF384, ZNF444, ZNF592, ZNF639, ZNF687
Column: 41467_2025_66759_MOESM4_ESM.xlsx-Supplementary_Data_8-IGK_results

Paper: PMC12753720
